Paper: PMC9411607
Source: Rummagene, which extracts columns of genes from supplementary tables. Genes are given as human symbols even where the study used another organism, and not in the table's order.

Column: 41467_2022_Article_32576.nxml--Unnamed_0
Caption: liver between the two long-term animals; however, integration profile in the 60-day animal (No. 16**2**)  Top 10 genes by integration frequencyNo. 162MIR17MIR92A-1TRPC4TTRPRMT6HSP90AB1FAM107ANCOA1IFI44No. 166VGLL3UOXMYCITGA2MIR7135ZRANB2AKTIPPNPT1MGAT4CNo. 167ASB3SH3GLB1DPH5RSPO3ITGAVCTSBCCL28DDX58
Genes (22): CTSB ITGA2 TTR ITGAV DPH5 HSP90AB1 RIGI TRPC4 ZRANB2 FAM107A VGLL3 MYC RSPO3 CCL28 PNPT1 MGAT4C NCOA1 PRMT6 SH3GLB1 IFI44 AKTIP ASB3
